Paper: PMC5299677
Gene lists read by software from the paper's tables and supplementary files (Rummagene). Names were converted to human gene symbols, whatever the organism studied; row order is not kept.

Column: 12864_2017_3533_MOESM1_ESM.docx-0-BMI; 12864_2017_3533_MOESM1_ESM.docx-3-Gene_Symbol
Genes (10): WNK1, EPB42, NFKBIZ, GSTK1, DPP4, ALAS2, FAM13A, CX3CR1, ALOX5AP, TLCD4

Column: 12864_2017_3533_MOESM1_ESM.docx-0-HDL-C; 12864_2017_3533_MOESM1_ESM.docx-4-Gene_Symbol
Genes (10): GATA2, CA8, SCCPDH, ENPP3, HDC, CPA3, HRH4, ABCG1, MS4A2, AKAP12

Column: 12864_2017_3533_MOESM1_ESM.docx-0-Triglycerides; 12864_2017_3533_MOESM1_ESM.docx-2-Gene_Symbol
Genes (10): AKAP12, CPA3, MS4A2, GATA2, HRH4, SCCPDH, CA8, HDC, ABCA1, ENPP3

Column: 12864_2017_3533_MOESM1_ESM.docx-0-Glucose; 12864_2017_3533_MOESM1_ESM.docx-7-Gene_Symbol
Genes (10): PDK4, VCAN, CAPN2, HAVCR2, CEMIP2, ARRDC3, KLF10, PMAIP1, CPT1A, NLRC4

Column: 12864_2017_3533_MOESM1_ESM.docx-0-Systolic_Blood_Pressure; 12864_2017_3533_MOESM1_ESM.docx-6-Gene_Symbol
Genes (10): TAGAP, TSPAN2, MS4A14, GZMB, S100A10, RAB11FIP1, SLC31A2, HIPK1, ANXA1, VIM

Column: 12864_2017_3533_MOESM1_ESM.docx-0-Diastolic_Blood_Pressure; 12864_2017_3533_MOESM1_ESM.docx-5-Gene_Symbol
Genes (10): ABCA1, HIPK1, TAGAP, SPTB, MS4A14, S100A10, VIM, TSPAN2, RAB11FIP1, EPB42
